Paper: PMC6930166
Gene lists read by software from the paper's tables and supplementary files (Rummagene). Names were converted to human gene symbols, whatever the organism studied; row order is not kept.

Column: fimmu-10-02908.nxml--Unnamed_4
Caption: The antibodies used for FACS analysis are summarized in **Table 1**  Antibodies used for flow cytometry experiments and in vitro assayCD45ROCD56CD69CD86CD95CD127CCR7Foxp3HLA-DRICOSOX40TGFβ
Genes (8): CCR7 IL7R TNFRSF4 NCAM1 CD69 CD86 FAS ICOS
